Paper: PMC11893761
Source: Rummagene, which extracts columns of genes from supplementary tables. Genes are given as human symbols even where the study used another organism, and not in the table's order.

Column: 41698_2025_858_MOESM1_ESM.xlsx-table_patients_mtb_markers-Gene_or_marker
Genes (72): FGFR1, ERBB2, NF2, ERBB3, MTOR, BAP1, PARP1, GEN1, VHL, CCND1, PALB2, BRAF, RAD51B, FGFR2, FBXW7, CDKN2A, SETD2, PTEN, CDK12, PIK3CA, ATR, CDK4, MRE11, TSC1, FANCA, EWSR1, PDGFRA, CDH1, NBN, IDH1, MDM2, CDK6, PTCH1, NF1, RET, RAD50, MAP3K1, FANCC, BRCA2, ALK, ATM, ESR1, MET, ARID1A, CHEK2, MLH1, BRIP1, BARD1, NTRK2, EGFR, SMARCA4, KIT, NRAS, TP53, NRG1, RAD51D, ATRX, ROS1, FANCL, CCNE1, TSC2, BRCA1, MAP2K1, KRAS, NTRK3, RAD54L, KDM6A, MYC, EZH2, RAD51C, FGFR3, AKT1

Column: 41698_2025_858_MOESM2_ESM.docx-4-Gene
Genes (22): FGFR2, ARID1A, CDH1, FBXW7, EGFR, BRCA2, KRAS, NRAS, PIK3CA, ATM, CDK4, TP53, BRCA1, FGFR1, CDKN2A, ESR1, KDM6A, PTEN, ERBB2, MYC, IDH1, CCNE1
